Gene lists read by software from the paper's tables and supplementary files (Rummagene). Names were converted to human gene symbols, whatever the organism studied; row order is not kept.

Genes (16): ACTB AIF1 ARG1 CD68 COL1A1 COL3A1 COL4A1 DDR2 ENG GAPDH IL6 MMP2 MMP9 NOS2 POSTN PTPRC
Column: 395_2022_Article_971.nxml--Target
Caption: Reverse transcription was performed with 1**2**  Primer sequencesCD68CD45CD11bARG1NOS2MMP9MMP2DDR2POSTNENGLy6CMerTKIL6COL4A1COL1A1COL3A1AIF-1ACTBGAPDH

Paper: PMC9712328
